Paper: PMC7859274
Source: Rummagene, which extracts columns of genes from supplementary tables. Genes are given as human symbols even where the study used another organism, and not in the table's order.

Column: fmed-07-618256.nxml--Members
Caption: this family, mutations and polymorphisms of several members have been correlated with human diseases (**Table 1**)  SLC26A6 deletion related diseasesSLC26A2SLC26A3SLC26A4SLC26A8SLC26A9SLC26A11
Genes (6): SLC26A4 SLC26A2 SLC26A9 SLC26A8 SLC26A11 SLC26A3
